Paper: PMC9161028
Gene lists read by software from the paper's tables and supplementary files (Rummagene). Names were converted to human gene symbols, whatever the organism studied; row order is not kept.

Column: DataSheet1.docx-0-Target_Gene
Caption: Click here for additional data file
Genes (11): ABCG2 CYP1A2 CYP3A4 GAPDH CRP CYP2B6 SOD1 IL6 CYP2C9 NR1I2 HMOX1
